Paper: PMC6029804
Source: Rummagene, which extracts columns of genes from supplementary tables. Genes are given as human symbols even where the study used another organism, and not in the table's order.

Column: pone.0199756.s007.docx-0-Gene
Caption: Genetic data.(DOCX)  Click here for additional data file
Genes (16): KIF1A, YARS2, TRNT1, BOLA3, BCS1L, RMND1, PDHA1, KCNQ2, RRM2B, EARS2, MTRFR, TYMP, SERAC1, SLC52A2, SLC19A3, SURF1

Column: pone.0199756.s006.docx-0-Gene_defect
Caption: Muscle respiratory chain enzyme data.(DOCX)  Click here for additional data file
Genes (10): BCS1L, MTRFR, RMND1, PDHA1, SERAC1, EARS2, SURF1, SLC19A3, RRM2B, KIF1A
